Paper: PMC12046010
Source: Rummagene, which extracts columns of genes from supplementary tables. Genes are given as human symbols even where the study used another organism, and not in the table's order.

Column: 41598_2025_99638_MOESM2_ESM.xlsx-Table_S1_The_High-NK-Score_gene-gene
Genes (1384): TBCA, EIF3M, FIS1, CLDND1, RAB5IF, NAPA, PHF1, THRAP3, PTPRCAP, ANXA11, ATP5ME, CNN2, RANBP2, MAPK1IP1L, RPN2, DEF6, AAK1, SELPLG, PAPOLA, TMOD3, TBC1D10C, RABAC1, RPL13, PTPN6, RPS3, HSPA1A, GNB1, UBQLN1, U2SURP, HCST, IL32, SEM1, BSG, STARD7, ATP5F1D, ZC3H15, RPL35, LAT, CAP1, EIF1B, GIMAP7, XRCC5, TUBA1A, SELENOF, SRRT, RPS27A, PCBP2, EIF2S3, COPA, GNAS, ELOVL5, RAB11B, ARPC5, TMED5, CAPZA2, SEPTIN7, RHOG, RELB, FKBP1A, RPS3A, LAMP1, CFL1, TRIR, IKZF3, PTGER4, PPIA, AHSA1, GPCPD1, ANKHD1, B2M, HSPH1, TENT5C, HNRNPL, KLF13, CIRBP, RPS20, ATP6V1F, ATP5F1B, MRPL33, C18orf32, ZAP70, RPL27, RPL26, GRK6, ZFP36L1, NFKB1, CAPZB, LAMTOR5, UBXN4, GZMA, TMF1, VAMP2, PSMD8, GOLPH3, KLF10, OAZ1, TMBIM4, UBE2A, TCEA1, CSDE1, HSPD1, UBE2N, CSNK1D, CALM1, IVNS1ABP, ARL6IP5, PPP6R1, PPP1R16B, SF3A2, COX6B1, VCP, HIGD2A, EIF3H, HSPA5, MRPL57, OASL, ANAPC11, PSTPIP1, ARHGDIA, EIF4A1, NSMCE3, OST4, RBMX, SMDT1, CYTIP, KMT2E, SKAP1, SBDS, NFE2L2, SERF2, DUSP2, SH3BGRL, MATK, SYTL1, UQCRB, SKIL, CD2, CSNK1A1, BCAS2, DNAJA1, TPM4, LYST, SAP18, TXNL4A, ATP6AP2, PPIB, PGK1, NASP, RHBDD2, DNAJB11, TPR, ITM2A, CUTA, DIAPH1, CD3D, PTBP1, NAA50, RAP1B, BBLN, NDUFA11, PUF60, HMGN2, IFFO2, URI1, UQCR10, PRKAR1A, UQCRC2, EIF3D, BRD4, PFDN5, RPS6, GPS2, ARLN, NDUFB10, VAPA, BIRC6, POLR1D, LDHA, EDF1, ATP6V0B, GSTK1, MDH2, NDEL1, APMAP, BHLHE40, ATP5MK, GZMH, PMAIP1, RPL28, GABARAP, COQ10B, PTMA, CD81, SEMA4D, AKAP13, KRTCAP2, ZC3H12A, TTC39C, YWHAB, PNP, NGRN, TMEM59, DDX3Y, AKIRIN1, CYRIB, PHLDA1, PRPF38B, ARHGDIB, TPM3, NDUFA1, PAIP2, SHISA5, MAX, MAP7D1, IDI1, ACTN4, PCBP1, CHD1, ATP5MG, CCNDBP1, SP140, GNAI2, PIM3, SELENOK, RHOC, PIK3R1, DUSP8, SCAND1, NSA2, IL2RG, RNF7, HNRNPA0, YY1, BANF1, RBX1, KIF2A, PSMB1, IQGAP1, KRT10, PRDM1, RACK1, ZNF706, MRPL18, GSPT1, SEC11A, UQCR11, IGFLR1, SELENOH, DBI, RPS10, CARD16, ZNF800, H2AZ1, PSMA6, ECH1, TNFRSF14, CD63, PRKCB, SRPRA, ARPC2, NR3C1, KLRK1, OTULIN, SNRPD1, NUP98, CD47, DNAJC8, ETF1, DNAJA2, CASP1, S100A4, SLC38A1, TAGAP, RAB14, CHORDC1, METTL9, HERPUD2, RILPL2, ATP5PF, RGS2, COX7A2L, ATP5IF1, HLA-F, ISG20, CCNI, ARL6IP1, TNFRSF1B, SRI, SPCS1, CD52, RPS27L, WBP2, PTP4A2, RPL14, PCNP, TIAL1, SPPL2A, RPL15, NAP1L4, SERPINB1, SF3B2, PDCD4, RSL24D1, EIF3G, CMC2, ATP6V1G1, XRCC6, RAB11FIP1, SPN, RPL7, SLA, VAMP8, H4C3, RPL19, SLC3A2, NFKBIZ, CYBA, RGS1, ARPC5L, CASP8, BTF3, MYADM, CLTB, ZNF267, GLIPR1, GTF3A, OSTC, CACYBP, TMEM50A, COX8A, RPL22L1, ARHGAP45, HLA-C, NDUFS5, VIM, LSM8, TRA2A, ITGAL, SH3KBP1, RAB7A, IDS, SNRPG, RALGDS, SUGT1, NDUFB8, SEPTIN2, UBXN1, GDI2, NDUFS8, FAU, MRPL10, HNRNPD, DYNLRB1, DDOST, CMPK1, TCP1, ZFP36, EIF1AX, SRSF9, RSL1D1, SPTAN1, EEF1B2, NOP58, CELF2, NEDD9, NUDC, PNRC1, ORAI1, ARPC4, EFHD2, SP110, STK24, TMED10, STAU1, ELOC, DAZAP2, ACIN1, STK4, IL2RB, TBCB, LRP10, WIPF1, GNG5, CCT6A, DRAP1, H1-4, RNPS1, RPL18A, CANX, ITGB2, SRSF7, RAB5C, SNRPN, PSMA3, SRP14, FAS, CHMP4B, PABPN1, SH3GLB1, CPNE1, NACA, KLRD1, DYNLL1, SEPTIN9, CCT4, CALCOCO2, VDAC1, IFNG, IL10RA, RPN1, DAZAP1, TAPBP, NFAT5, RPS23, MSN, RPS4X, ARHGAP9, PDS5A, ANKRD44, SERTAD1, GLUD1, SNX6, CCT3, FMNL1, ISG15, ZFAND2A, RALGAPA1, FKBP4, PFN1, ATP6V0D1, CUL3, H3-3A, ID2, WAC, ARIH2, HNRNPM, SNRPD2, RPLP1, TMED2, HINT1, GLG1, TNIP1, FAM107B, DDX6, CITED2, TANK, HIF1A, PAF1, SRA1, COX6C, KPNB1, PNN, GPR65, METRNL, TOMM7, EIF4B, ANAPC5, RGCC, CALM3, MED10, CNBP, U2AF2, ARHGAP15, RAB9A, PCM1, MRPL54, UBB, PRPF40A, BTG3, RPL24, GYPC, DUSP1, MAPRE1, POLD4, MOB3A, DDT, PSME1, NDUFA13, RPS9, PDE7A, CD99, LAPTM4A, AHR, RNPEPL1, SYNE1, ISCA1, ACAP1, GCH1, CMTM6, KRAS, SFPQ, PNPLA2, SMAD7, EPC1, C19orf53, GZMM, SSBP1, CHST11, AKNA, PLP2, PPP1R2, PARP8, COX5A, KDM2A, TUBA1B, BIN1, RESF1, UFM1, ZBTB1, PRDX6, NEDD8, PRMT2, RNF149, SNRPB2, DENND2D, RPL8, GRK2, STXBP2, C9orf78, CAPNS1, PTBP3, PSMC5, JPT1, SYF2, RPS27, DR1, RPL3, LMNA, CD96, STT3B, CAPRIN1, EIF1, TIGIT, TAF7, PSMB8, DERL1, RBL2, SASH3, COX17, NHERF1, MAGOH, ENO1, ANP32A, UBALD2, CD48, PRPF8, PPP4C, HLA-B, MLF2, CALR, IKZF1, PDE4D, KHDRBS1, NR1H2, PIP4K2A, LBH, EIF3K, RPS5, RHOA, MBP, IQGAP2, PPP1CC, TAP1, WASF2, XRN1, NDUFB11, SOD1, UQCRH, FYB1, PSME2, RPS29, JMJD6, PPP2R1A, ATP2B4, TNKS2, NAP1L1, ST13, NFKBIA, WAS, RBM17, PSMA2, EPS15, RER1, ADGRE5, SLTM, DDIT4, ZC3HAV1, ATP1A1, MORF4L1, TMC6, SMARCA5, GPBP1, ENSA, TSC22D3, STRAP, TMEM258, CEBPZ, SUPT4H1, AOAH, PKM, GTF2B, DDX5, PTPN22, MIDN, PSMF1, KPNA2, TAX1BP1, RELA, RPL10, EMC7, EIF2S2, RPS25, SRSF5, RASAL3, GPI, UBE2B, GMFG, SS18L2, RORA, MOB4, ARHGAP30, SAMHD1, ANAPC16, ATP5MJ, PPP4R3A, MYDGF, ABI3, YTHDC1, TMX4, ICAM3, C1QBP, PFKFB3, SYAP1, ARF6, GBP5, CCT5, NDUFB7, MIER1, ATP1B3, NDUFV1, TSTD1, ATP5MC3, SDCBP, TXNIP, PDIA3, CAPN2, NDUFB2, RPL36A, MBNL1, CST7, LMAN2, FNBP1, EIF3I, AIP, HMGN1, CFLAR, BCL7B, CBLB, ATP5MF, SH3BGRL3, CDC42, RAD23A, SF3B5, PPP1R15A, SPTY2D1, SDHD, RPL4, HNRNPAB, RTRAF, LIMD2, FERMT3, HSPA6, NOP10, ATP5PO, DCTN3, NUCKS1, RPL38, SCP2, ATP6V0E1, REEP5, ARF1, GNG2, EIF5, PGAM1, BACC1, IK, TMBIM6, HMGB2, RPL7A, RPL6, CDC42EP3, PHB2, GNAI3, PITPNC1, IFNGR1, RPL39, MYO1G, OSTF1, RPL37, DOK2, ZBTB38, AKIRIN2, PRRC2C, ANXA6, EIF3L, FDFT1, CYLD, ACTG1, NONO, TNFAIP3, RAC2, PLAAT4, LBR, PTGES3, CSK, PPDPF, MACF1, GNA13, TUBA4A, HSPA8, BAZ1A, CHD4, PSMC4, UFC1, PSMB6, ARRB2, CKS2, GSTP1, LY6E, UBE2L6, ZFP36L2, SF3A1, EIF4G2, NDUFB1, PPP3CC, SNRPF, TNFAIP8, PSMB2, HADHA, ILF2, DEDD2, CMC1, SRSF3, M6PR, MRPS21, MYL6, UBL5, FOXN3, TMED9, HOOK2, UBE2D2, RAN, ANKRD37, WBP11, VPS29, SMARCA2, ATF3, ANXA5, SRP19, PPP1R18, RABGAP1L, RPLP0, ATXN2L, ERH, CAST, DDX39A, CCSER2, COX7C, EIF5A, MICOS10, SLC25A6, EEF1A1, STIP1, MZT2B, VPS37B, POLR2L, SLC2A3, OFD1, UXT, COX4I1, BCL3, ALDOA, RAB21, UBE2L3, CTBP1, ACTR2, RAB10, BIN2, CHCHD2, DNTTIP2, CYCS, TMA7, EIF4H, LRRFIP1, MYL12A, CYFIP2, SF3B1, LCP2, SUMO1, RNF114, PRKCH, NCOA4, LAMTOR4, CCT2, FXR1, RPL21, YPEL5, ARID5A, MDFIC, IER2, AP2M1, ABRACL, EVI2B, GGNBP2, ATP5F1C, ARF4, CD46, ITK, TBX21, PABPC1, ZNF207, HNRNPA1, PSMD7, VDAC2, SET, COX5B, MTHFD2, ATP5F1A, MAT2B, PPP1R11, SKP1, NCOR1, CTSC, RPL12, CXCR4, ALOX5AP, HNRNPA2B1, DOCK10, DNM2, RPS18, SH2D2A, TERF2IP, PNPLA8, STK10, EEF1G, SERPINB9, RPL22, PTPN7, RBCK1, CBX3, REL, IFI16, TLE5, TGFB1, ZEB2, MRFAP1, STK17B, SURF4, BTG1, EMD, PA2G4, SIGIRR, RHOF, C11orf58, PRMT1, PHF3, POLR2E, SLBP, EID1, RTN4, MYH9, HBP1, PAXX, UBE2M, FAM177A1, RAB11A, VPS28, SF3B4, LITAF, N4BP1, TOMM20, DNAJB1, YWHAZ, ARAP2, TSC22D4, EIF2A, IGF2R, B4GALT1, FGFR1OP2, WNK1, LGALS1, ANP32E, RBM3, CNOT2, FBL, C12orf57, MPC2, FLNA, MTPN, CCNH, ACAP2, ATP5PB, RAP1A, RPL35A, SLC20A1, RPLP2, HLA-E, MAPRE2, LSP1, COX6A1, RPL37A, SPOCK2, TMSB4X, RAD21, RPL30, FKBP8, CCND3, STUB1, PDIA6, LNPEP, BRK1, SELENOT, PSMA7, SUMO2, PSMA5, PLIN2, CLIC1, HSPE1, UBE2S, ERP29, DUSP5, IFRD1, HOPX, HLA-A, AUP1, PPP1CB, SEPTIN6, RPL29, STAT4, YTHDF2, MORF4L2, SEPTIN1, AMD1, SRRM1, UBE3A, EWSR1, STX11, APRT, G3BP1, APH1A, RPL5, FXYD5, UCP2, CDK2AP2, SYNRG, CCT8, UBE2I, GATA3, CYTH1, CEMIP2, RBM8A, TRAF3IP3, ZYX, CD8A, CD164, KPNA4, HNRNPU, RGS10, SUN2, PARVG, PSMD13, RPS2, APOL6, POMP, CIB1, PPP1CA, CEBPD, CGGBP1, NDUFB4, CASP4, WDR83OS, WDR1, PRELID1, FOSL2, SNRPD3, SERINC3, PPP2CA, YBX1, HNRNPA3, RPSA, RBBP4, TUBB4B, SSR2, ELF1, PARK7, IRF1, COX7B, SEC61B, SCAF11, H2AZ2, HSPA1B, MAP2K3, IFITM1, BZW1, TRAF1, RPL18, RBMS1, LCP1, JAK1, SNU13, ANP32B, MZT2A, LSM7, DHRS7, CCDC107, PTPRC, MRPL41, CD7, CHIC2, LCK, HSP90AB1, RPS8, CD247, RUNX3, NUCB1, RASGRP1, OPTN, UQCRFS1, RPS28, ADAR, BCAP31, BIRC2, CDC42SE2, MAP2K2, ETS1, ROMO1, NR4A3, SSBP4, PSMB10, NRBP1, ADSS2, EZR, TOMM22, EMB, ARL4C, EHD1, NDUFC2, GOLGA7, ACTB, SUB1, CCL5, RPS15, SH2D1A, MACROH2A1, RPL36AL, APBB1IP, CD69, ANXA2, RALY, PRKACB, RPS26, MT2A, PIM1, TOMM5, EVL, ZFAND5, CAPZA1, LSM14A, EIF3F, DAD1, H3-3B, PHF20, ZNF331, RPL27A, CALM2, TWF2, RAB1B, CORO7, TAP2, RPL11, TRAM1, UBE2V1, COXFA4, EIF4G1, MAP1LC3B, S100A10, RPS7, TMED4, GBP2, ITSN2, JOSD1, FCMR, SRSF4, DEK, TOMM6, TAGLN2, FYN, DGUOK, SELENOW, ARID4B, CCDC85B, SYTL3, BNIP2, UBC, SRSF2, RWDD1, NPM1, DOCK8, NINJ1, POLR2K, EMP3, NDUFA12, CLEC2B, HMGCS1, YPEL3, RPS13, VPS13C, CNPY3, INSIG1, YWHAQ, MCL1, NDUFA3, CD3G, STK17A, RARA, SIPA1, RFTN1, COX7A2, TPI1, ARL4A, REX1BD, RPS15A, ABHD17A, RPL36, ALYREF, ATP5MC2, NIPBL, GAPDH, HNRNPC, ITGA4, PKN1, CRIP1, MAP4K1, EIF3E, EIF3A, TSPYL1, ENY2, RBM4, TRMT112, LPXN, SLC25A3, GUK1, COPE, LTAP1, MAZ, MTCH1, MAPKAPK2, RPS24, ROCK1, ITGB1, NDUFV2, SDF4, RPL10A, SERP1, COPS9, ARPC3, JUND, DNAJC1, PPP1R12A, CTNNB1, RAB8B, NDUFA2, HNRNPR, NOP53, GABARAPL1, UQCRQ, TUBA1C, WDR33, BUB3, HNRNPUL1, PRNP, ARHGEF1, ADD1, RPS14, H2AX, HCLS1, LASP1, PET100, NKG7, CORO1A, PRF1, RAC1, SP100, SERINC1, OTUB1, TXNL1, TAF15, G3BP2, STOM, CREM, NDUFS7, IL16, HMGB1, CKLF, PRDX2, TRAPPC10, RPS19, NME2, RAB2A, DDX3X, CD6, COPB1, PPM1G, ETNK1, TMEM230, TRIM28, RNF167, RPS17, CLEC2D, BST2, SSB, JTB, NDUFA6, CCL4, EMC4, MMADHC, APOBEC3G, RASA2, HP1BP3, PRR13, CD53, AZIN1, GPRIN3, SSU72, HNRNPH3, COTL1, PPIG, RPL41, STAT1, PREX1, KDM6B, MAP3K8, NEU1, EEF1D, NDUFS6, RPL9, COMMD6, HSPA9, DCXR, CTSW, PSMA1, PSMB3, TSPO, ABI1, GHITM, ARPC1B, HNRNPDL, CIAO2B, EIF4A2, CDC42SE1, TRAPPC1, IL7R, RHOH, RNASEK, NFATC2, PAK2, LUC7L2, MBD2, GIMAP4, GZMK, HSPA4, UTRN, PPP2R5C, AURKAIP1, EEF2, RPS21, TPT1, UBE2D3, LEPROTL1, SNRPB, RPS4Y1, LDLR, CDK17, BAX, SRGN, FOSB, ATP6V0C, GDI1, LDHB, VSIR, RPL34, BUD31, ARF5, PSMB9, NUCLEOLIN, YWHAH, UBA52, BCLAF1, CD3E, NR4A2, PAFAH1B1, DNAJB6, RASGEF1B, PIK3IP1, SRP9, NFKBIB, RPL23A, RPL32, ITM2B, ACTR3, MAPK1, SOCS1, DGKZ, MOB1A, RASSF5, ATP5F1E, PNRC2, ICAM1, FBXO7, RPS12, GPSM3, RNF19A, OCIAD1, SARAF, ELOB, TUBB, IFITM2, GYG1, BLOC1S1, LAPTM5, TLN1, RPL23, GABARAPL2, VASP, CSRNP1, ADRM1, PRDX5, SERBP1, ATP5PD, MYL12B, RHEB, PER1, CSNK2B, HNRNPK, CCT7, RBM38, CNOT6L, CDKN1B, CCND2, RBIS, S100A6, TYROBP, MAF1, TACC1, IDH2, KLRB1, USP36, KIF5B, BTN3A2, PPP4R2, HSP90AA1, SEC61G, ANXA1, SLC25A5, RNF181, TUFM, MIDEAS, GNB2, RPL17, TRIM22, TIPARP, RPL31, SMIM26, SPSB3, TAF10, SF3B6, RNH1, TMSB10, CHURC1, RNF187, DNAJA4, HNRNPF, MAT2A, RPS16

Column: 41598_2025_99638_MOESM2_ESM.xlsx-Table_S2_The_brown_module_genes-brown_module_gene
Genes (250): PTPN6, DNAJB4, SYNE1, PRKCH, ETS1, SH3BGRL, GZMA, CD83, CCL4, OSTF1, RGCC, SH2D1A, GPR65, PTGER4, UBE2L6, CD37, ZAP70, CCL5, APOBEC3G, GATA3, PMAIP1, WAS, ICAM1, GRK2, DOK2, BIN2, AOAH, RASSF5, EHD1, BIRC3, ARHGAP15, MYL12A, SP100, SHISA5, KLRK1, SPOCK2, STAT4, PDE4D, DEF6, SERPINB9, ARID5A, HOPX, ARHGAP45, LNPEP, GNG2, LPXN, IFNG, ALOX5AP, TRAF1, HLA-C, PPP2R5C, RGS10, HLA-DQA1, RAC2, GPRIN3, B2M, DOCK8, SMAP2, IL2RB, CD48, PSMA3, IL2RG, RILPL2, RHOH, ACAP1, CDC42SE2, RCSD1, HLA-B, IL10RA, AKNA, KLRD1, GZMH, DOCK10, CCNH, PTPRC, TBC1D10C, ARAP2, HLA-A, ZNF267, CD3E, ARHGAP9, ADGRE5, GIMAP4, CST7, CD3G, SASH3, IKZF1, LCK, ABI3, CLEC2B, RASGRP1, RASAL3, TRIM22, ARHGAP30, TBX21, CD8A, LCP1, PPP1R18, ZEB2, PTPN22, FYN, PSMB10, SEMA4D, PLK3, SEPTIN6, CD96, ITGB2, CD69, CD2, SYTL3, CNN2, TNFRSF1B, ICAM3, CYLD, PIM2, STK17A, TAPBP, DDX24, PLAAT4, CORO1A, SUPT4H1, HCST, MYCBP2, EVL, CALM1, SELPLG, STK17B, PIK3IP1, CD6, TIGIT, PPP1R16B, MT-CO3, STAT1, MAP4K1, VAMP2, CELF2, IL7R, TXNIP, IFI16, CSK, RESF1, LAT, DUSP2, PARVG, GBP5, HLA-E, GIMAP7, CYTIP, ABRACL, SYTL1, TNFAIP8, HLA-DPB1, PSMB9, ITGAL, SP110, UCP2, HCLS1, GBP2, STX11, CCND3, NDEL1, SAMSN1, VSIR, CD52, TAP2, IRF1, MAT2B, ISG20, HLA-DRB1, PSME2, CD7, SIPA1, ITGA4, SPN, CD74, IKZF3, FYB1, PTPN7, SH2D2A, RFTN1, PARP8, GPSM3, HLA-DPA1, LBH, SP140, CXCR4, EVI2B, PREX1, CHST11, PSMB8, MYO1G, TAP1, ITK, NKG7, CD53, SKAP1, PDE4B, ARHGDIB, IL16, COTL1, WIPF1, ARHGAP4, CASP1, RUNX3, LAPTM5, CARD16, HLA-DRA, CD3D, CDC42EP3, BTN3A2, MBNL1, FMNL1, CD247, PRKCB, STK10, ANKRD44, GMFG, CCDC88C, KLF2, MYL12B, PSTPIP1, LCP2, DENND2D, LTB, FERMT3, LIMD2, CLEC2D, TRAF3IP3, FCMR, ARL6IP5, SLA, GZMK, SEPTIN1, TNFAIP3, CASP4, TNFRSF14, PSME1, TAGAP, KLRB1, SRGN, LY6E, PIP4K2A, PRDM1, GZMM, SAMHD1, CRIP1, MTHFD2, EMB, PRF1, CTSW

Column: 41598_2025_99638_MOESM2_ESM.xlsx-Table_S5_The_result_of_LASSO-KLRB1
Genes (7): TNFAIP8, PIK3IP1, STAT4, CCNH, ICAM1, EHD1, PSMA3

Column: 41598_2025_99638_MOESM2_ESM.xlsx-Table_S6_The_result_of_StepCox-KLRB1
Genes (6): ICAM1, PSMA3, PIK3IP1, TNFAIP8, STAT4, EHD1
